Gene lists read by software from the paper's tables and supplementary files (Rummagene). Names were converted to human gene symbols, whatever the organism studied; row order is not kept.

Genes (11): AQP3, FGF2, FGF7, FGFR2, GAPDH, HPRT1, NANOG, POU5F1, PPARD, SOX9, STAT3
Column: 41598_2023_36162_MOESM1_ESM.docx-0-Gene
Caption: Mix (A320799 Ampliqon, Denmark). Designed primers for specific mRNAs are depicted in supplementary Table **1**  Supplementary Tables

Paper: PMC10282097
